Paper: PMC12321391
Gene lists read by software from the paper's tables and supplementary files (Rummagene). Names were converted to human gene symbols, whatever the organism studied; row order is not kept.

Column: jci-135-177601-s147.pdf-1-Gene
Genes (9): EFNB2, VEGFA, PRKCZ, PRKCI, KDR, TBP, PECAM1, PARD3, DAB2

Column: jci-135-177601-s152.xlsx-Supplemental_Figure_8C-Unnamed_0
Genes (5): EFNB2, PRKCI, PARD3, DAB2, PRKCZ
